Paper: PMC5429658
Source: Rummagene, which extracts columns of genes from supplementary tables. Genes are given as human symbols even where the study used another organism, and not in the table's order.

Column: 41598_2017_739_MOESM1_ESM.xls-Sheet1-Associated_gene
Caption: Supplementary Dataset 1
Genes (185): PUF60, ZBTB1, ARPIN, SGSH, CTNNA1, FRMPD4, NMNAT3, PYCR1, ZKSCAN5, HTR4, CAST, DAZL, LGALS8, NTN3, BARHL1, TJP2, GSTO1, USP21, DET1, UNC79, TRRAP, TNFRSF1B, CDH6, SACM1L, CPTP, MN1, PSPH, BMAL1, POLDIP2, CCDC50, RPP25, FBXO16, ANAPC11, ZNF641, KLHL25, PIP4K2B, HIGD1A, GSTZ1, UCK1, EPHX2, TMEM98, SLC35F3, EPB41L5, IFNGR2, LYRM1, GK5, GCNT2, GRM3, BPNT2, CNGA3, PABIR2, DPP8, SOCS3, BRD2, PIM3, PDZD2, UBE2B, MAP4K1, PHACTR3, HVCN1, LRRC1, PTGES2, CNTNAP1, MSANTD3, TAFA2, DENND1B, UBE2V1, ACSL6, ZNF444, MSH2, BCL2L13, CYLD, CACNA1S, PPP1CC, ABCF3, BCL2, SHC1, HAND2, TMEM144, NRDC, VWA1, FBXW4, STK4, TRIM41, BRICD5, KHDRBS3, NTNG1, CTNNA2, HDAC10, ZGLP1, ROM1, SERPINH1, NCAM2, CDCA3, CAPZB, TNPO2, GCFC2, PLA2R1, ST3GAL5, FOXA1, ACADSB, ZFPL1, MAF, KHDRBS2, SLC29A1, ABHD16A, BCAR1, GABPB1, PODNL1, STK25, CSF1, ALDH7A1, WASL, PGK1, CRHR1, ZFP41, KISS1R, TMEM175, ARHGEF35, TEKT4, FEN1, SLC17A9, OXSR1, BTC, CHAT, CAPN1, CHL1, LYNX1, SH2B1, CASKIN2, SWAP70, PHYKPL, PPP2R2B, LRRC8D, ELL2, ERCC2, FSCN3, MXD3, RAB33B, ARPP21, HYAL2, RXYLT1, ABCG2, DCLRE1A, ANKS1B, FOXD2, SLC25A10, NISCH, KLC2, ZCCHC13, ORC4, NHLH1, LSM14A, BMP1, ACBD5, REG3A, CADM2, ADAM19, MSI2, CXCL14, ZSWIM4, INPP5E, TF, SEMA5B, BIRC2, CASP9, TAOK2, MMD, DHFR, PGF, PIK3R1, FOXL2, MRPS33, IGLL5, S100A2, SLC17A7, STK10, KANK3, EMX1, ZEB1, SACK1A, PODN, ELP1, MBTD1, DACT3
